Source: Rummagene, which extracts columns of genes from supplementary tables. Genes are given as human symbols even where the study used another organism, and not in the table's order.

Genes (1742): SLITRK3, ZNF446, C1R, TAF1C, RGS3, PIK3R5, TRIM63, NWD1, IYD, JAG1, CIDEB, PLA2G7, KLHL41, MASP2, CCDC148, PLXNA1, TFR2, RFX5, KCTD19, GGT6, BBOF1, RASGRF1, EFCAB7, ABHD14B, STXBP5L, CD302, ADGRE2, TBC1D3B, ZNF211, SELENOO, CYP3A7-CYP3A51P, SERPINA12, L1CAM, PAXBP1, WNK1, TBL2, RIMBP2, LMO7, KRTAP4-8, INSL5, APOBEC1, ZNF320, PCDHGA6, SLC39A13, SUCO, LRP2, OSBPL3, IGFBPL1, VASH2, TMEM94, PDIA2, ZNF780B, CELA2B, STON1-GTF2A1L, ANGPT2, CTDSP2, LCTL, ARMCX4, ZNF836, ARHGEF40, PRKRA, LTF, PDILT, MPP2, PNPLA8, FLII, MRPL37, PLCB4, TUBGCP2, PCDHB3, EEA1, DEAF1, HSD3B1, GUCY2C, WDR35, IRS4, MEAK7, SNRNP200, NLRC3, OSBPL9, KRT84, LMNA, OTOF, CDH23, DNAJB14, LINS1, IL27RA, ROBO4, ARFRP1, FANCC, BAIAP3, BRINP1, SCN10A, BAHCC1, FLVCR1, TSC2, POLE3, KIAA1328, ZNF638, ELP2, NUP98, ZNF221, CACNA1I, KLF6, LTK, GALNT12, ADAMTS7, MYBPC2, MTF2, OXA1L, GRN, PRKCE, NOP14, SLC30A7, SLC12A7, ZNF503, SEMA3E, ZNF354A, DDAH1, USP10, MMRN1, MCM6, OR2M5, GK3, SEMA3F, KRT36, KRT82, CMA1, IRX4, PCDHB6, PLB1, HABP2, TBC1D10A, FER1L5, OBSCN, ATAD5, CCDC180, KIAA0408, BRAF, CNIH2, MRPS28, ERN2, FAM43A, CCDC13, SPATA31D1, ARSA, GRID2IP, SPACA3, TRH, TRIP11, CHPF2, NUTM1, KATNBL1, ANKRD10, NDUFB5, CHTF18, SLC26A3, TRMT2A, PRR21, MUC2, NRF1, KALRN, MYH7B, PSG1, PRX, QPCT, ENAM, NOL8, ZNF772, DCAF12, NCOR1, TBXAS1, VCX3A, AGAP1, NEK11, PCDHB9, RNPEP, RCN2, UMODL1, RNF112, USP26, MYOM3, TDRD6, GRXCR2, ARHGEF33, KIFC1, CP, RDH16, ITGAE, TCHH, USO1, SPATA33, BTBD7, BRD7, SYNM, RAB25, IQCE, ITIH2, TYRO3, UIMC1, TMEM202, PRRG4, KATNA1, DOCK11, C2, KRT13, OR5K4, MICAL3, MYO7A, PSORS1C2, FMN1, C11orf16, SETMAR, SLC25A31, BCL2L13, AIRE, UBAC2, OR7A10, TTBK2, MRC2, FGF5, PUS7, RRM2, CDK5RAP1, SCNN1G, DNAH14, AOX1, CLTB, GLIS1, MCM2, CLDN18, ZNF99, ZNF710, FBRS, DISC1, ABLIM3, RAD23A, KIF1A, FAM169A, EGFL8, P3H3, NHS, LIG1, ACCS, CACNA1G, MAVS, GCLC, COL6A5, AP3B1, N4BP2L2, BICC1, ZNF518A, MFSD2A, SPACA1, HOXC10, EARS2, DSCAM, NEK1, MAP1LC3C, APP, ZIC3, CHGA, AHNAK, BAZ2A, CCL4L1, NEDD4, SHOC2, TMPRSS11A, MCM3AP, BDP1, CR1, MCF2L, FBXW9, ATP2C2, OSBP2, ZNF729, PRKDC, PRRC2C, CTAGE8, FRMD4B, PSMB11, PDE4B, ERBIN, ZNF319, LRRC19, ART5, CXCL12, BLM, SCIN, RSAD1, ZNF525, ADGRG4, AAGAB, SETD1B, COLEC11, MLXIPL, ATP5F1A, CNOT1, ARPIN, FLNB, CASZ1, FOXR1, FAM170B, HMCN1, UHRF1, WDR36, CCDC66, OR4A5, TRAP1, ESPN, ZNF217, ULK2, FASTKD2, TRIM17, PRPSAP2, DSP, CCDC63, USP17L7, MED13L, ZNF492, PLEKHA3, NCR3, ASPM, SDHA, ZNF57, ACAA1, ZNF786, MYLK4, PRR14, PIGB, TULP2, CEP120, AP5Z1, KMT2C, KRT38, RERGL, BCAM, LY6G6F, RSF1, ABCG4, ZNF862, WDR27, MON2, AGO2, MLH1, AGL, DHX57, SVEP1, RPSA2, OR56A1, PLXNA2, NAGS, FAAH2, RIPK4, CACNA2D3, PRR35, PTGFR, SLC28A2, SF1, THEMIS2, RHOU, FANCD2, PTH2R, GTF2IRD2, PRKD3, ANKRD36B, SMC5, SALL4, P2RX6, BIVM-ERCC5, SLC9B2, TTC21B, KRT18, PTPRQ, CLEC10A, TRIL, PLA2G12A, DMXL1, ATP9A, SLC18A1, POTEE, COQ3, THAP3, SPEF2, PCNX2, FN1, TBC1D14, QRICH1, SIGLEC16, RASA1, KCNK18, SLC6A16, FGFBP3, SKIL, HOXA1, PCDHGB6, DMRTA1, MTNAP1, ADCY3, OR51G1, COXFA4L2, MAST4, CD24, CDC14A, CDH19, TINAG, ANKRD13C, ZNF578, SLC6A12, VEPH1, PNLIPRP3, GRIPAP1, LRRN2, ACO1, RAD18, COL5A3, TINF2, PCDH7, SPEM2, NUP205, CLCNKB, COL5A1, MSRB2, STAG1, RAET1G, UBA3, TLR1, URB2, AZU1, GAK, MTIF3, CEP350, REXO2, SUPT20HL1, NALF1, TNFRSF10A, HIF1A, HECW2, CYP1A1, GH1, TKTL2, SLC3A1, MTMR8, FBXO38, KCNN1, RSPH1, ADGRG3, LTBP2, AIPL1, PLA2G4D, BBS4, POU6F1, ZMYM1, ZNF717, ADAR, SCLT1, HNRNPK, RNF114, GMEB2, SEMA4C, CNGA1, BUD13, MAP3K19, ALDH4A1, TENM2, ZDHHC5, ARAP1, OR4Q3, EPOR, SPATA17, DTX2, MAPK12, SFXN1, SCN4A, MTCL1, ANKRD34B, LRRC66, SEC31A, OXER1, ARHGEF28, TDRD12, KLHL5, RBM12, POLL, SIGLEC12, HTR4, SPRY1, ZNF778, GLG1, NSFL1C, MRI1, SV2B, FAH, KIAA1549L, RIPK3, SLC39A12, PNPLA7, MTMR2, ULK4, CAGE1, ENPP1, GJB7, PCDHB10, ANO9, AKNAD1, EPB41, DEFA4, WBP2, TARS2, ECD, ZNF74, TOM1, SQLE, SLC9A2, ZFAND2B, TRHDE, SKOR1, IFT46, CNST, MAPK1IP1L, BIK, PCBP3, SMC4, ROBO3, GSPT1, IFIH1, HYDIN, PTPRZ1, OBSL1, VANGL2, RTN4RL1, AACS, MISO1, RYR1, GFM2, KCP, HDAC10, ERCC6L2, ESPNL, SLC44A1, KRTAP5-5, TET3, UPK1B, CPQ, WASHC3, ETS2, MUC12, SHOC1, SNX10, PGBD1, SIGLEC1, PHLDB3, SDR39U1, MOB3A, CHRNB1, IVNS1ABP, GAS6, ABCA10, CYP3A43, ZNF493, LRRC69, LFNG, KIAA1210, GDPD4, TIGD4, GGT5, MIGA2, GOLGA8R, ZNF738, RFPL2, STON1, OR4A47, STAMBP, IL27, MTRF1, UGT2B7, SNAPC3, PPP2R5A, PMVK, ZNF595, DYNC2H1, DBF4B, ARFGAP2, NR1H2, RDM1, ADH4, BPIFB3, PSG6, COL20A1, PKD1L2, CNKSR2, ZC3H3, ZNF626, URM1, ANKRD36, ARPC1B, KIF15, VRK2, IFI35, SAXO4, TNN, KRT33A, PDCD11, INPP5E, CCL4L2, MYT1, KIAA0232, PCSK5, CASP5, DPT, DHX8, DVL2, IP6K3, TRNAU1AP, ADAMTSL2, SIRPB2, SLIT3, CLCN3, XRCC4, CR1L, UBQLNL, ABCC3, LIF, OR5D18, ZDHHC4, CTCFL, FAM171B, OPN1MW2, SKA3, IKZF2, PIK3C2A, TSPAN18, INSC, TTLL5, KRT31, ARHGAP19, CELSR1, ZHX2, CRYBG2, MACF1, DHX38, PNLIP, PARP15, KDM6B, SNX15, MCM9, PDLIM2, KEL, PDE8B, DNAJC28, NAXE, FBLN1, SH3BP4, ZNF846, REEP5, EGF, CNBD1, MBLAC1, SAMD15, ZC3HAV1, ZRANB3, PCNT, CHRDL2, CIROZ, INSYN2B, LSG1, LRIT3, PTPN14, CEP78, RIN2, RIN3, ALDH1L2, ZBTB2, FASTKD4, DOCK2, PSG4, SENP5, CFAP206, MYRIP, ARL14, CFAP46, BCO2, USH1C, CYB561D2, HMGXB3, FLYWCH1, PRRG3, EXPH5, LATS2, PHACTR4, GCSH, MADCAM1, ST14, ACTC1, PLCH2, SMIM3, ACO2, ATP1A2, KYAT1, TTF1, HCN4, ATAD2, AQP7, CYP1A2, PKP4, ANO2, CHRNA5, ZNF311, FAM181B, LLGL2, EPHX2, CIAO2B, UTP23, PGBD3, KRT9, CDH24, IRX1, CENPA, SGSM1, CFAP144, NCCRP1, NF1, DCTN1, PDE7B, TPCN2, MAPK15, MDN1, GOLGA8S, NRXN3, ATG4B, KCNJ11, LIMCH1, ATXN2L, NIPBL, UMOD, CAPZA2, POLB, TTLL1, LONRF2, PKD1, KDM4D, DBNL, TAF6, ADAMTS5, POTEI, SEC23B, LRCH1, PIWIL1, ZNF532, KIF26B, PGAP6, ZNF628, ERCC3, RAPGEF3, TBC1D1, PDE5A, PREPL, ZDHHC19, TECPR1, GPBP1, ODF2, KDM8, F13A1, ZMYND8, KDM5B, LVRN, TBCE, POLG, BUB1, TNFRSF10C, ATR, TLCD3A, HIP1R, OR52A1, CIAO3, CARD8, CSMD2, TMEM52, TRIM13, RIPOR3, FCRL2, PPM1J, AAR2, ECI1, NUAK1, PRAMEF1, PDYN, ITGB4, TRIM60, FCGBP, PDPN, GOLGA8M, QTGAL, HOMER2, ODAD2, CFHR5, TTN, CUX1, ZMYM5, CARD9, OR4K17, ASCC2, TMEM63A, ADGRE3, ABCG5, ATP5PB, PPIL6, KLK11, LEF1, DOCK5, MRPL58, CC2D1A, AGK, TRAM2, HUS1B, AMOTL1, ZNF365, EPG5, IL20RA, IQCH, ATAD3B, COL1A2, SCUBE1, TXLNA, ASPSCR1, LRTM3, DNPEP, BRD1, ENTPD7, POLH, UTRN, PXN, RFTN1, PLXNA3, ARL13B, SEL1L2, CASTOR1, AOC3, ZNF648, ERGIC2, GAPDHS, PACRGL, PREX1, KRT8, FRMD5, ZNF462, COL3A1, DONSON, DMRT3, ADAMTS13, HAS1, CPAMD8, DGKG, ACACB, DNAH8, DLG1, NOMO1, COMMD5, TMCO4, CXCL11, CTBP2, CELSR2, SLC8B1, SPACA6, DIS3L2, GRIN2D, TMEM108, TBC1D9B, ZC3H4, GYG2, BTN3A3, ARL2BP, CCDC60, ZNF721, LEFTY2, TRPV1, GPSM1, LXN, FOXA1, PPP4R3A, DIAPH3, OR10A4, IFT70A, SEMA4B, DCLRE1A, CAPS, NDUFAF3, STAB1, HAAO, RUNX2, OR5AP2, TRIM41, ATP13A2, NRXN1, NUP214, RNF141, HMGB4, MYH4, ZC3H11D, SLC36A2, SAMD10, IGSF22, AQP11, NOTCH3, GRXCR1, ADGRG5, PRSS50, FANCL, ERVV-2, RIF1, ALDH1L1, ANKRD31, ISYNA1, CCDC73, RAD51C, FFAR3, KIR2DL4, LILRB2, DSG2, MRGPRF, HMGXB4, GCNT4, SPOUT1, VRTN, DNAH3, GINS3, USF3, ZBTB6, SRBD1, TMEM260, CCDC157, WARS1, SP140L, DOCK6, ANAPC7, DPF3, ZNF646, ZNF619, AADACL3, ASB14, OR4F15, USP34, ANGPTL1, PTTG2, JPT1, NLRP14, CRIPTO, PTPRR, FLI1, GTF2F1, KIR2DL1, MTBP, FRA10AC1, CAMKMT, CYP4F22, IGIP, CYP2D7, ZNF708, TEX15, COG6, CYP3A5, UCP2, TCFL5, WWC3, SHPRH, GUSB, ALDH3B2, ZNF98, CYB561D1, PPRC1, FBXO11, VWF, CLTCL1, HARBI1, PSG3, TRDN, CHD6, APMAP, SCNM1, ABCA3, MED24, LGR5, BNIP3L, GPR108, CILP, UBD, NOP56, DLAT, FLG, FCHSD1, BIVM, USHBP1, MYOM2, NCF2, TJP3, CPNE9, MYOF, NCAPG2, AREL1, ERBB2, ZNF432, HSPG2, STARD3, IRF4, ERICH3, CEP83, SRCAP, COPB1, DIDO1, DNAAF11, CLPP, ZNF528, IL17RC, POM121C, ZNF93, LAMA1, ABCD4, FAM86B1, ARPC4-TTLL3, ZFR2, RRP8, EIF4ENIF1, FAT4, ACSS2, RSPH9, TSPEAR, FNDC1, PCDH15, AADACL2, AGPAT2, TEX38, ABCA2, OAZ1, FGF12, SYCP2, COL6A6, FANK1, PSMC3IP, LGR4, EXO5, CREB3L4, SEMA6A, SRSF12, POLQ, LY75-CD302, FGL1, HS6ST1, ZNF468, TTK, GPRIN2, TARBP1, LRRC52, PLA2G4F, TMTC2, CBARP, MAP4K5, C5orf22, MUCL3, ANKRD37, ALKBH8, TRERF1, OR5D14, APLP1, GPHRB, DEPP1, TYW3, FREM2, HTR2B, CCM2, GOLGA3, GRK7, CPA3, SETBP1, SIGLEC11, NCAPD2, MCM8, CEP126, TMEM184A, INO80, RET, RAD51B, MGAM, MEGF8, CCDC50, OR2Y1, SLC1A5, GOLGA1, BTD, RENBP, PKP2, HRH1, MED1, GLDC, ZBED8L, OR51G2, ATXN2, MUC17, SMCO3, CPTP, NDUFAF7, KLRF1, RNF19A, TSN, GSN, GALNT4, RXFP1, ABHD18, ASB12, NUP210L, MUC16, SUPT20HL2, PKD1L1, RTL1, TASP1, CHST2, PPP2R1B, TSHZ3, FAM219B, PTPN3, LHX2, ATP1A4, PRUNE2, CABP2, LPCAT4, SPATA31H1, AK2, IDH2, FOXM1, NBR1, MROH5, LEPR, OR9Q2, EPRS1, LIG3, LRRN1, SBF1, SLCO2A1, ZSCAN29, PEX1, PIEZO2, RGR, FKBP5, NLN, EIF5B, XIRP2, ERAP2, LRP8, MMP19, AFG2A, SLFN13, GDF9, METTL17, DENND4A, DNAH6, P4HA3, RPUSD1, MYO18B, PNPLA3, PAPOLB, ANKMY1, SLC6A5, CACNA1B, NAV3, RAB11FIP5, ARHGAP40, PCDHB15, NEK10, INTS15, CIB1, CBFB, CCDC14, QRICH2, BIRC6, ZNF7, TCP11, POC1B-GALNT4, POP1, EVC, CHD1, GJA1, MAGEL2, CNTNAP3B, TAOK3, GALNTL5, MMP8, ZNF296, CNGB1, COG2, MCPH1, OR2S2, LAMA3, EVC2, CTAGE9, KDM5A, PADI3, KRT74, PIEZO1, NYNRIN, COIL, MRPS10, CRAMP1, ALPK3, GBP1, PLCL1, ITIH6, PARD3B, KATNB1, OTOP2, ZNF623, LRRIQ1, SLC9C1, ZNF229, ZBTB14, PIP, PMS2, ADIPOQ, COL22A1, SLC6A4, CKMT1B, SORL1, PDLIM7, ZNF831, MMP16, SLC2A10, WASHC2C, NPAP1, ZNF41, UNC13A, MAMDC4, FIBP, G6PC2, XKR5, COG7, OR56B4, PRIMPOL, MYPOP, PLA2G3, GFOD2, NTN4, RBM20, CERS2, CDK6, ARID2, SOX12, HSPA14, FRMPD4, SESN3, POLR2G, SNU13, PLPPR3, ATRIP, TENM3, HELZ2, TAS2R1, TCP10L, SLC22A10, SMC6, C8orf76, KRTAP10-7, RNF20, GEMIN4, ERCC4, WDTC1, RANBP3, DNAJB12, PKHD1L1, MRNIP, MSLN, ZNF8, THBS2, SPTY2D1, STK33, PITRM1, BPI, OR10X1, HAGHL, AHDC1, WNK3, CORO2B, FSIP2, CKAP5, SSX3, WDR17, MAN1B1, ARPIN-AP3S2, LONP1, FCSK, TRAPPC9, ATXN1, EML6, TRMT5, SAXO1, GIPC1, KCNC4, ACAD10, NEB, FGD3, AKAP9, CCDC191, BLTP1, PMP22, FASTKD1, SLC7A4, BCAN, SYNE1, CNTNAP1, NISCH, RIBC1, SYT9, RABGGTB, LRRK1, FIGLA, OR4C46, TTI1, ARHGEF3, ADAMTS18, ZNF384, RYR2, SDK1, ADGRV1, HRNR, PKHD1, CUBN, CCDC80, ECHDC1, DOP1B, PSD4, ACSM6, TBC1D10C, LOXL4, GALNT1, PKN3, SPTA1, PJVK, EIF4G1, DNAH1, FCRL6, CHRM2, NMU, INF2, PSMD1, ACCSL, AKAP11, PPP1R12B, SAG, TRMT44, NADK, LBR, LY75, PLXNB1, HORMAD1, MYO10, ERBB3, CHMP6, PPIL4, PDE4DIP, MAP3K1, FADS3, ASAP1, FCRL3, EMID1, NAV2, HLTF, FAM135A, SMURF1, MMEL1, LARGE1, RARS2, NCOA4, ASIC2, MYCBPAP, ALLC, AP1S3, TEX44, TERB1, POU2F1, TMED6, KRABD3, MYO7B, SPTBN4, KDR, CWC25, DGCR8, CATSPERD, ZNF556, ANGPT4, TATDN2, RAB24, OR11H1, ABCC11, APOB, COL6A3, SYCP1, PRMT7, SLC5A8, NLRP5, DDX54, NUCLEOLIN, ENDOU, CLK2, FIGNL1, VAMP1, PYCR3, CACNA1S, RASAL3, SPPL2C, ERCC5, ATP7B, INSRR, SEPTIN4, PARK7, YBEY, TIMM50, PTPN22, OR2J2, FARP1, CCSER2, CAD, PKIB, PUM3, NIPAL1, ACSL1, BAZ2B, LY9, BAAT, CSNK1G2, TRO, SLC4A7, ZMIZ2, RECQL4, JDP2, WRNIP1, GPR162, IPO7, PSEN2, CATIP, RBMS3, ZEB2, NTM, NID2, ANKRD6, PROSER1, PGK1, H1-3, CAPZA3, CFTR, ATF6B, ELFN1, ASPH, SATB1, SGCD, JMJD1C, ZFAND4, VWA3A, IQCC, MAP3K10, ZFHX4, GHRL, PTGR2, NPC1, RPP14, PIK3R6, ITGA6, GRIP1, GUCY2D, GGCX, AHNAK2, COLEC10, MGAT1, C9, TET1, MORC1, GPR155, OR2B6, RINT1, COBL, OCIAD1, MYB, OR4X1, KIAA1755, ROBO2, MET, ATP8B3, LYST, PATL2, CDK11B, EXD3, LSM14B, TNIK, OGFR, CCNP, PDGFRL, NIPA2, HDHD5, DAPK1, RAG2, PLAGL2, ADGRE1, DYNC1H1, PTPRS, ZNF136, DCC, CD6, ZNF587, MYCBP2, DNAH5, NBPF8, CD200R1, GTF3A, SENP2, SLU7, NECTIN2, MOCS3, CSRNP3, RIC3, METTL26, ASB13, VSX1, CHRNA9, ALPP, CDC27, TMEM185A, AKT1S1, KIF20B, EXOC6, KBTBD2, TCIRG1, SLC24A2, PYROXD1, SH3RF1, LMF1, PCDHB12, ARHGEF5, LMO1, CAPN13, ZZEF1, UGGT2, MMP20, MMP12, ZNF429, ACSF2, ZNF823, PGBD2, SMPDL3B, GAB3, EFCAB10, TMEM40, LRRC17, OTULINL, TGM1, DKK1, LAP3, MYH14, NMBR, ATXN7L1, ARPC4, PSME4, ATP13A4, PRPH2, LRRC40, NPM2, RANBP2, SPPL2B, OPN1MW, KRT86, CLEC12B, RELN, KIF13B, FAM178B, NAPA, GSTO2, BCLAF1, MBD5, ACOT12, OR52D1, MXRA5, CDC5L, TRAPPC13, CCDC51, ATP8B2, THSD7A, ACSM2B, TRIML1, FAM149B1, IGSF10, RFPL4B, PLAU, GLOD5, ZNF611, MUC4, CPXCR1, MAP1LC3B, RP1L1, NACA, LBP, MICAL2, UPK3A, ZNF337, TANC2, CLNK, TTC28, FHIT, SRRM2, MAGEC1, HKDC1, PLSCR5, MAML3, SMG1, DNMT3B, VWDE, SACK1G, TRPM4, ARSL, C1orf94, TGM4, LTB4R, SLC14A2, SLC16A8, CTAGE4, MYO3A, OLA1, SLC25A47, KLHDC7A, ITPRIPL2, KIAA1549, CCDC178, OR4D6, PSD2, AKR1C2, DAB2IP, EXOSC8, ALOX5, RFX4, RTTN, URB1, ARHGAP11A, KIF18B, LTBP4, C9orf50, DNAJC13, DNAJA4, KLK3, TMEM175, MICU3, BMP7, HHLA1, KIF4B, ZHX1-C8orf76, EFCAB6, PTGDR2, PRSS16, PMS1, SERPINA10, LAMC3, LRR1, NSUN2, SOX13, CLDN1, FRAS1, MCM3, PLAA, CIMIP2A, ZNF534, RBMXL1, MAEA, MPPE1, THBS4, SERINC2, UFSP2, SPATA20, TCF25, NBAS, DYNLT1, INTS1, HSP90B1, PLEKHD1, MVP, LYSMD1, AGAP6, RANBP9, ACYP2, DNAH7, PSG2, PCNX1, CAST, SFR1, SFSWAP, OR2W3, TMPRSS7, KRT6C, ZNF506, KIAA0319, VEGFD, PREP, TJAP1, BRF2, PKP3, GALR3, SCARF1, THYN1, NAA16, TMC2, MYO15A, RGPD4, ZNF100, MROH9, SLX4, ZNF410, RSPO4, SYNE3, APAF1, REV1, GINS4, SPDYC, DYNC2I2, PPIE, KDM5C, GPC3, ACTR5, SLC4A2, USP53, ASPG, CTSC, CLEC2D, ADCY5, LYZL6, GASK1A, ZNF226, MNMIP1, LAMP2, HMMR, PHKA2, ATP13A3, JAK3, POU5F1B, CPLANE1, NR3C1, SRPK1, DENND4C, DNLZ, UNC13B, TIGD6
Column: 10072_2020_4876_MOESM3_ESM.xlsx-variants-gene
Caption: Table 1 as well as several variants of unknown significance (VUS) (Table S1 and **S2**)  List of all rare variants identified (XLSX 232 kb)

Paper: PMC7654353
